Paper: PMC12092824
Source: Rummagene, which extracts columns of genes from supplementary tables. Genes are given as human symbols even where the study used another organism, and not in the table's order.

Column: 41598_2025_2189_MOESM1_ESM.xlsx-Upregulated_genes-Name
Genes (19): ADAMTS6, BGN, CDKN2A, COMP, FSTL3, INHBA, INHBB, ITGBL1, LEF1, MATN3, NOTCH3, NOX4, SALL4, SERPINE1, SFRP4, SNAI1, SPP1, THBS2, TIMP1

Column: 41598_2025_2189_MOESM1_ESM.xlsx-Downregulated_genes-Name
Genes (33): ABCD3, ABHD3, ABHD5, ACADS, ACO2, ACOX1, ACSS2, ANO10, ANO7, ATOH1, CLCA1, CLDN23, CLRN3, CMBL, CPT2, CYP4F12, EPHX2, GPD1L, HEPACAM2, ITLN1, KLF4, LGALS3, LGALS4, NR3C2, PCK1, PGM1, PHGR1, PPARGC1A, PXMP2, RETNLB, SUCLG2, TJP3, VWA5A
